Paper: PMC13602375 (part 1 of 2)
Gene lists read by software from the paper's tables and supplementary files (Rummagene). Names were converted to human gene symbols, whatever the organism studied; row order is not kept.

Column: biolopen-15-062493-TableS6.xlsx-ENDO-Unnamed_0
Genes (1192): PIR NAAA IRX5 PGM5 WNT2 CMKLR1 B4GAT1 NXPE3 EMC10 SRPRB MEIS2 NCSTN PDE1A SDCCAG8 LGR4 LTBP4 POGLUT1 CAAP1 OSTM1 NEXN FHL2 CNPY2 ARMC10 MGAT4B APOC1 DEAF1 S100A6 TMEM248 DUSP4 CAMK1D TMEM163 COL1A2 NHSL2 IL10RA MYORG LHFPL6 KDM4C FGFR3 DNAJB9 MAGED1 IMPDH2 CDH11 SLITRK4 GGTA1 F2RL2 FBN1 NSG1 VEGFB EMC7 GALNT10 KLF9 TLL1 P3H1 SLC29A1 TCAIM CTPS1 NT5DC1 DSE USP53 RAD50 ADAMTS3 RAB27A SLC7A2 MSI2 CMBL TMEM167A NMI MARK1 BEX4 AMOTL1 MYEF2 NDN MTHFD1L DDIT4 BNC2 C1S PTGER3 RILPL2 ZDHHC2 PLVAP KIAA1755 KRT18 EPS8 SYNM SNRPN TWIST2 CTSK APMAP ITPR1 TRMT11 AMPD2 GATA6 METTL24 CHPF CALCOCO2 COL8A2 CALML4 POSTN TRERF1 MYC ARHGAP44 ETV5 CBX6 DKK2 KRT8 SMIM10 BMP1 CD276 GPATCH4 P2RX1 MARVELD1 NHSL3 SEPTIN6 PLCE1 AMIGO2 IL33R SLC26A7 PPP1R12C ATP10D TMEM141 RAB6B KLHDC10 IL18R1 NLGN1 MRC2 GUCY1A1 KCNT2 ZBTB8A MMRN1 HAPLN1 CIB1 BFSP1 RNASEH2C CCPG1 POF1B FNIP2 PMP22 PRRT2 FAM3C GCSH PLA2G4A LYPD2 SNCA RAC2 KLHL13 ZNF521 IRAK1BP1 DENND1A MINPP1 FZD6 COX20 CLEC11A FEZ1 CYSTM1 NR2F6 OSMR PLSCR4 HYAL3 IFI27 SLC25A23 THSD7A ABCB6 ZNF680 SYNGR2 SRGAP1 MACROD2 ZDHHC15 REXO2 ROBO1 NME3 PFKP POGLUT3 ACKR3 STXBP4 EEFSEC PALM ZBTB7C PDGFRB ANTKMT CFH PTPN13 GOLM2 GFUS CHP1 NFE2L2 OXR1 ATP2A3 VANGL2 MARVELD2 PACRG BST2 INSIG2 NRG1 CELF2 PGAP1 MMP28 DSC2 MRPL57 NDUFB1 FRY CCDC80 FBLN2 SLCO2A1 KLHL29 COPG2 HLA-DRB5 ASPN ACACA SRPX TTC9 PRR5 EVI5 ABCA8 BICC1 EPOR ITGA9 PRLR PIGH HMCN1 RAMP3 LRIG3 GSTM5 PPP1R3C NUMBL TARBP1 CPOX NUPR1 AHI1 ATP6AP2 DZIP1 FUCA1 MANF THBS3 WDR37 THY1 COPRS EDNRB PBX1 PALS2 TSTD1 AEBP1 CTSO CD55 DCBLD1 TCN2 PDE5A SNTG2 FAM162A LITAF GPR143 ADAMTS15 IRX3 DYNC2LI1 RASSF10 ARRDC3 TTC27 NCOA7 LY6E TLE2 MESD NAPRT ALDH2 THSD7B TMX4 SCP2 IL1R1 SNCG PPARA PLPP3 PLAT APCDD1 QSOX1 CRTAP ADRB3 GAS7 LGALS8 COL5A1 CRYAB PDE3A ADAMTS12 FLVCR2 SELENOM GMDS CLIC2 ZNF589 SLC7A1 CRELD1 FAM110B GYG1 ERAP2 NINJ2 PLPPR2 FLOT2 C17orf58 FCER1G PLA2G5 SLC16A12 KLHL23 NR1H3 NANS SMIM3 MAFB CYP4F12 ACSM3 BAALC SERPINB9 CHPF2 PUS7 TSLIG3A C1QTNF6 CD302 ABCA9 SLC16A4 NOTCH2 MFNG COLEC12 MYLIP APC GSR GATA5 EMP3 ATP8A2 IFIT3 TNFAIP8 COL13A1 GORASP2 PRDX4 CAMK1 RNLS CLCN3 ARFGEF3 ARL6IP5 IL4R SERPINB6 GSTA4 BAG1 BACE2 GPRC5C DOP1B UQCC5 NAP1L5 CAP2 BNIP3 VPS13A GPHN KCNK6 GALK1 PTGS1 VGLL4 SEMA5A GALNT2 P2RY1 NRG3 TMEM150C TLR4 ADIRF FHIT EPB41L3 WRNIP1 DDX24 GMPR ASH2L NME1 CCSER1 CPD PANK3 KLHL4 PARP9 RNASE4 COPZ2 TERF1 LPCAT4 ITSN1 HSD17B12 POFUT3 BASP1 PDLIM3 AKAP19 PTPRS SULT1A1 ERCC1 SH3GL3 CCDC7 BHMT2 SLIT3 ERGIC3 CTSC ATP1B1 SEC11C RALGAPA2 WLS PLAC9 MEIS1 SLC6A8 TMX3 NQO1 DNPH1 IFI44 SEMA3A ENTREP2 SFT2D2 C7 GPBAR1 KIF21A GARNL3 SEC14L2 PRAG1 TLE1 TUSC2 SPINT2 RADIL ZSWIM5 HAS2 MGP RILP HVCN1 MTMR11 LRCH4 GSTM3 GRIK5 MRPS26 PDK3 LTC4S LRP11 SDSL NRGN MID1 SULF2 CPED1 TIMM8B LDLRAD3 PLOD1 PGRMC2 ALDH18A1 AMHR2 E2F7 ELOVL1 ZNF761 NQO2 CA12 FOXP4 SYNGR1 ITGAE MAN2B2 TMEM120A ENOSF1 CCDC47 RABGGTB VEGFA NT5DC2 FOXP2 SBSPON LGMN TMEM214 WASF3 CNTNAP1 CTSB BMX KLHL3 SDC3 SMIM8 IFI27L2 BCAR3 PDE7B CNTN6 PHYKPL PLCD4 KDELR3 SIL1 SMTNL2 SAMSN1 SULF1 EMILIN1 MYRIP IL15RA PROCR RSL1D1 TMEM178A ITGA8 IFI35 NELFA NHSL1 BST1 YIPF2 CHSY1 PKDCC ANXA11 SNCAIP OS9 TPK1 SHROOM2 PALLD DOK5 ALOX5 TMT1A SFRP1 RASSF8 ARL1 EEF1E1 MVP CNTN4 ARL4A TM7SF3 FOXC1 EVL SLC41A3 FAM114A1 TNIP2 ICAM3 COL4A5 POP7 COXFA4L2 HIBCH SLC39A4 MTRF1L PTGS2 MEST ARMCX4 BMERB1 HEPH ME3 MDFI AGPS HIF3A KCNMB2 CYTL1 ALDH3A2 C1GALT1 OPCML SLC22A17 NFIX TMC5 BMPR1A SMG6 NSUN6 RCN2 ACVR1 SETBP1 LRPAP1 SLC11A2 GHDC SLC9C2 GRAMD1B GATA3 SRSF8 SESN3 SLC46A3 TPBG ZNF577 ELN CCDC69 SGMS1 CEMIP2 CRABP2 B3GALNT1 MRAS PLXNA4 PLEKHG3 CTSZ IGSF8 SLC39A11 ABHD5 DCTPP1 MIPOL1 PCDH7 RHOD SLC35A1 VAMP8 RAB31 ZEB2 COL6A3 ISYNA1 MPC1 METTL25 SLC39A7 NDRG2 TWSG1 BCKDHB CTHRC1 LTBP3 AAMDC LTBR C1RL CHCHD10 LRP5 AAMP CCN4 PRKCB PLD3 NOTCH2NLA DNAJC3 BACE1 SCARA3 CFP FKBP10 ARL4D TMEM205 IDS APOBEC3C TSPAN7 TMEM106C PTPRJ GBP4 NPC2 THSD4 STAT6 LRATD1 MXRA8 ACP5 MEGF6 AKR1B1 PAMR1 SLC16A1 DAG1 ZNF641 CBLN2 MRAP2 NT5E GAB1 ZNF846 CCDC28B CBR1 SERPINB1 CERCAM PPM1H GJA4 MAP2K3 ST3GAL4 RHBDD2 DIXDC1 CYSLTR2 AK4 ARSJ SIRAL1 LEPR GPD1L STAB1 NECTIN3 NAV3 DCXR EFS CARMIL1 IFT20 CPXM1 L3HYPDH SP6 ADGRA2 SCPEP1 BCAT1 TEC ATP5MC1 DIS3L2 SALL1 BMPR1B BCAR1 CPXM2 CSRNP3 EPHA4 LSM10 NLRC3 APH1B VANGL1 NIBAN1 AQP3 SRGN TMEM132C TPST2 P3H3 AHCY GPR173 DLG3 PPIC CRACR2A SQOR PGM1 RAB11FIP1 PLTP SLC6A4 NMD3 SPART GUCY1B1 NPR1 HINT3 GAA BGN ABCC1 SORCS1 FAM20A ITGA11 C12orf75 AXL SEC61A1 PMEPA1 ADGRG6 ROBO3 ATG7 NME7 NBL1 UBXN2B SH3BP5 TIPARP FSTL3 PCGF5 DYNC2H1 PITPNA P2RX4 SELENBP1 ANGPTL4 INHBA TCEAL3 ARHGAP42 CST3 G6PD BPNT2 F8 ARRB1 DACH2 WNT9B RAB3IL1 SPOCK1 SLC2A10 TRIM2 SYNJ1 SCD5 SLC27A3 HAX1 GRK5 NUCB2 RARRES2 BORCS7 COL1A1 ECE1 PWWP3B NPR3 CACNG8 KLHL20 ENPP1 TMEM38A CHLSN CGNL1 ENTPD1 CPNE8 CMTM7 TEX2 PSMF1 MAN1A2 SLC9D1 POR COG2 ANXA4 TST TNFRSF1B MEGF9 MSRB3 CC2D2B ATG16L1 SUGCT SERTAD4 TXNDC16 SSR1 ADGRE5 STMN3 NUAK1 RECK TBC1D8B GATA4 UGGT2 PCBD1 CLSTN3 MDFIC ZFPM1 CDH23 VCAN PCDH11X ENDOD1 CAMK2D FBXO38 RMDN2 H2AJ LRIG1 SPON1 PRKAR1B TCTN3 ST6GALNAC6 GRHPR TXNDC5 MMP14 POLR3B SLC8A1 DNASE1L1 PPP1R12B PDK4 ATP10A MPZL2 SRM ASAH1 TRIP6 OPN3 KIF16B SIDT2 ZNF814 SGMS2 EPSTI1 TLN2 PPP1R14A EGR1 KIF26B ATIC SALL3 PROSER1 SLC47A1 COL25A1 CMSS1 CREB3L2 LIPA PRKAA2 ADAMTS4 MCFD2 NICOL1 ANKRD33B SH3RF1 PC POFUT4 PRMT8 EPB41L4B NPPC CKAP4 SLCO3A1 TMEM100 ANAPC4 ARMC9 LINGO1 RAB4A WDR35 NR2F2 MAGEH1 PRKN ST6GALNAC4 PTPRF TMEM14A CEBPD DENND5B SGSM1 ITGAV SAMD12 LIMA1 STIM1 FMOD ABCG2 FGD6 B3GNT2 LOXL1 IFI6 PARD3 HDDC2 AKR1C3 NINL SAT2 PCDH15 TMEM106B PYCR1 LRBA CTNNAL1 DKK3 XYLT2 TRAM2 CCDC152 NHS GFRA1 HTRA3 ANO1 CEP126 NIFK DGCR6L ISOC2 RCN3 GPI FAM234A WNT11 NR2F1 CCDC3 CMYA5 DDOST ATL2 CERS6 SCFD2 ZNF593 ITLN1 PTGDR FJX1 AFAP1L2 TSPAN12 ZNF678 DPY19L3 CITED2 GNA14 MEDAG TMED3 SDF2L1 GSTO1 SEL1L TMEM98 TMEM144 ATP8A1 EDEM2 SLC44A2 CHID1 PKHD1L1 NAALADL2 CALHM2 MAOA NDUFAF8 LSAMP UNC5C YIF1A CLU KIAA0319L TGM2 FKBP11 B4GALT3 HYOU1 HSPA2 TATDN1 ST6GAL1 PEBP1 CYP1B1 MPC2 RIMS2 TXNDC15 SCD MOK HINT2 EFEMP1 CD47 ALDH1A2 RNF115 PSME4 APCDD1L CKB PATJ KCNJ12 RIPOR2 GLB1 OCLN EXTL2 ROBO2 PRICKLE2 ASAP3 RBPMS2 GLS PKNOX2 FKBP14 HSPB8 NOSTRIN GOSR2 IRS2 SCAMP2 TSPAN5 PTP4A2 ITM2C NAB1 MPST GFPT1 AGPAT2 CEMIP TNS2 RPL22L1 AIG1 AKR1C1 COG6 TGFB3 F11R SUOX LSR PELI2 ABHD14B VAMP2 ADI1 GDE1 SELP SRPK1 CACNA2D1 KAT2B FAM13A OLA1 ART4 KCNE4 MCU KCNQ2 EPDR1 HAND2 IER3 RDH13 SLC44A5 GLUD1 EIF4EBP1 TMTC4 BMP2 SMIM14 DSCAML1 MASP1 PIGT IFIT5 SGCD MANSC1 ABCA3 ITGA10 ANKRD50 SHMT2 DNAJB11 COLEC11 RASGEF1B JADE1 GNG12 FDX1 MTUS2 IL33 PRKAR2B CD82 CLDN11 SEMA4D ST6GALNAC1 ADAMTSL1 CPQ SWI5 TGFBR3 PCYOX1 IL11RA ZCCHC24 PRKG1 GPM6B TNFRSF1A TAGLN CCND2 EPB41L1 IRAK3 NT5C3B TMEM45A ACP2 ALG14 PAPSS2 NTN1 TRIB2 EXT2 PROS1 GAS1 CAT BMPER MICAL2 COL23A1 MAGI2 ERP44 PLEKHA6 CADPS2 ATP8B2 ATF5 SREBF1 HHAT ECM2 P3H4 IL17RD MET FAM107B NRXN2 TMCC3 NCKAP5 ZFPM2 SEMA3F PTGIS TSKU PLGRKT DYRK4 LRRC8D SCARF1 MATN2 NHLRC3 PDE3B IVD DDR2 RAB11FIP5 SAT1 GCNT2 MGST1 ENTPD6 TMEM108 RHOU CSPG4 PAWR PGM3 TMEM91 G6PC3 PHYHD1 GNPDA1 PLEKHA4 EPB41L4A HYAL1 HLA-DPB1 OBSL1 TPCN1 IGFBP6 EDIL3 TIAM2 CTSD SLC41A2 SFXN1 ACKR4 IL27RA DAP DAPK1 WBP1L CCND3 SEMA6D ACTN1 NOS3 PRDM5 PRKCA MCUB MYOZ2 TNFSF12 CD274 SMPD1 ARMCX2 CPEB4 SLC4A7 GCA ENOX1 LRATD2 SVIL DUSP5 GINM1 CYP7B1 TMED1 KANK1 KIRREL1 CAPN1 PCED1B SLC40A1 MFSD6 ALDH9A1 FNBP1 ST3GAL5 XKR6 AKR1A1 SSTR2 CLN5 DCLK1 APOE EBPL SMOC1 SFT2D1 INPP1 TMEM43 PHKA2 AGBL3 TIAM1 AAK1 COL14A1 MCHR1 GLI3 MAMDC2 OLFML3 ETV1 CTBS TET1 COL3A1 FBN2 CECR2 HS3ST1 MAN1B1 EXOC3L2 TNFAIP3 HLA-DRB1 GASK1B ERBB2 C19orf12 PIEZO1 ASPH PPFIA2 TSPO ZFYVE21 MMP16 PLCXD3 USE1 ITPR2 ITPRID2 ANPEP SELENON STAT1 PLA2R1 PLD1 TKT ACSF2

Column: biolopen-15-062493-TableS6.xlsx-VEC-Unnamed_0
Genes (1092): EGR1 EDIL3 SV2A PDE1A TARS3 SOX5 ARID5A AHI1 MAOA EBAG9 HINT3 NRGN RIMS2 ST6GAL1 TLL2 AKR1C3 PFKP FLOT2 DNPH1 NOTCH2 PSMB9 NEIL2 FAM110B PSEN2 IFI27 PLCD1 TRANK1 MYC ACSL1 CALN1 SIAE MFF TPST2 RBFOX1 CA5B VWA5A PEBP1 UBE3D NFKBIZ MCUB PLPP5 ABHD2 UBE2F IL11RA CDC14B GLT8D2 COPRS SALL3 RHOBTB3 TMEM120A ZBTB8B ACKR3 SAMD12 NR4A2 TMED3 ALKBH7 SLC22A17 EIF4EBP3 SCRN3 ARSD SFRP5 LTBP4 SGCD ETV1 AMACR PLAT GCA NME3 PLCD4 FAXDC2 MSI2 MPPED2 TCEAL3 CAMK1D FZD6 NEK10 ZNF248 CD24 HPF1 LDOC1 TAFA5 CTSF GOLGA1 ZNF37A LAPTM5 FOS PTPRD GREB1 PLA2R1 CTSB SSTR2 BEX1 INTU LRIG1 DNAJC12 LSR FBN2 ITGB5 DHH CNTNAP1 TMOD2 DHRS13 CCSER1 HAS2 NT5C3B TIMM10 TRPT1 ATM HDDC2 CAAP1 SRA1 CTTNBP2 SLIT3 SOBP ST7 C1orf122 RSPH3 KANK1 ERC2 EML6 CPQ ADAMTS5 S100B TTC8 POF1B MET CD74 THEM4 APOBEC3C SGSM1 TMOD1 TSPYL2 TVP23C BOC PLAGL1 CEBPD KCNJ2 PLLP GBP2 SALL1 DAB1 NIFK AK3 PTPN3 TPCN1 ADRB3 FKBP10 RPRD1A TMEM192 APCDD1 LEPR NAAA FARP2 MAP3K8 CRYAB EMC10 ART4 MLLT3 TMEM132D NTN4 GAMT F10 ZNF33B ZNF302 PARP8 CALHM2 YPEL2 PLD5 PRELID2 LUZP2 SH3RF2 P4HTM ZDHHC2 ZRANB3 NMRAL1 ME3 ZBTB7C ATP10A RADIL NUDT4 GPAA1 FAT4 CTBS PRUNE2 DNM1 FOXC1 ZMYND8 DDB2 NUDT16 SDSL H2AJ PLGRKT FAM234A NOS1AP MOCS2 ME1 INPP4B MATN2 VCAN CBR1 PPP4R4 RELN SNCAIP BPHL GPBAR1 BMPR1A KCNN2 ROR2 TMEM127 WASHC5 STK33 PDE3B NT5DC1 UBE2L6 AAMDC SLC4A5 HAPLN3 DPP7 ARL6IP5 DZIP3 B4GALT6 NKD1 BEX4 PRKAR1B NDFIP2 IFI35 SERPINB1 OR8D4 BCO2 ARL4A TSPAN6 TSPO MAN1C1 PYCARD AKR1C1 MYL6B SMIM5 BNIP3 MARK1 TMEM220 DKK2 TMEM178A PTPN13 GXYLT2 AK5 KLHL23 LIMD2 PGM1 HECTD2 TPK1 MDFI MCF2L2 ENPP1 SERPINF1 ROBO3 SERPINI1 TBX20 FERMT3 LHFPL6 THEM6 PLA2G2C ATRAID HTR2B SNAP91 SLC41A2 BCR UTY SGCE ZNF711 PROS1 HIBCH PIGP NLGN1 SBSPON TCEAL2 IFTAP SCPEP1 WNT4 SULF1 GRIK2 FAM227B SEMA6A SLC9A7 ZNF521 MLLT1 EPDR1 SWI5 ROR1 DMKN SPATA20 GATA4 CAMK4 KLF9 CPXM1 DUSP23 LITAF TEC DNASE2 CD302 GSTZ1 KIF9 STAT1 GPRASP2 SEMA4B CNR1 CGNL1 SPATA6 MIA3 SLC29A1 NR3C2 HAX1 LPAR5 GCSH DUSP2 ADAMTS12 ETFB PARD6G CCDC112 TXK AGPAT2 SHISA2 NSG1 HS3ST1 ASAH1 ECM1 TMEM40 SLC40A1 ZNF385D ENOX1 COPS8 EFNA5 PMEL SEPTIN6 ZFYVE9 PRKACB DNAJC4 BTN3A2 MYLIP WDR35 EXTL2 NHLRC3 CDIPT ACYP2 PDXK CST3 ERP44 ACAA1 SLC35H1 SNCG PEG10 ATP13A3 METRNL HAAO PRKD1 HHEX TM7SF2 KIF16B RBM47 PGM2 PROCR LCN6 DACT1 ANXA4 ACVR1 MRAP2 PTPRJ APOL6 MAOB R3HDM2 TVP23A MRPL34 FGD6 SDC2 CCDC57 GALNT1 RGS9 GPHRB MAGI2 IRS2 FAT1 MAGEF1 LDAH HOOK2 ZC3H8 KLHL29 SLX9 L3MBTL4 SAT2 MRPL40 OXLD1 THBS3 TRAPPC6A NCOA7 C7 TCAIM IMPACT FZD10 KISS1 KCNQ5 SFXN1 MRPS33 PRKG1 SLC9A9 RNF8 TMEM98 LTC4S NINJ1 SAMD13 GRM8 AHCY COLEC11 TPD52L1 LAGE3 POP5 PLEKHA4 SPATA6L SAT1 PDK4 TAGLN3 WIPF3 NDUFS8 S100A6 PCDH15 C17orf58 TNFRSF21 NEXN ABRAXAS1 DSP WWOX ALG3 PDLIM3 CRELD1 ARHGAP24 MRPS12 KRABD5 CD274 ABHD14B CORO2A SERPINB8 NIT2 CSPP1 MAGED1 NR6A1 NPC2 HELB PODXL2 IFT22 ASPH CPEB4 MANBA WLS RGN ECHS1 TMEM232 CELSR1 NICOL1 TFDP2 GBGT1 ANTXR2 HS3ST2 PISD FKBP14 STARD7 GATA6 P3H4 GTF3C1 COL26A1 KIF21A RTKN PROX1 THRB TIAM1 LTBP3 H2AC6 CTSV TST PTPRS ERGIC3 PLA1A PRR5 FARP1 PPT1 GPX7 MEST TRPM3 HHAT ADCY7 PDGFC CEBPB NAALADL2 OCIAD2 ASPN FAM162A RGS5 ODC1 SLC22A4 SNRPN ZCCHC24 ZCCHC14 MICOS13 GOSR2 GPR173 RAPGEF4 ITPR2 FDX1 OTUD1 IRAK2 KCNS3 NDP EIF4EBP1 LRRC4C ST6GALNAC1 CD200 SLC5A3 CYTL1 ARL2 RAC2 CC2D2A MEIS2 SAP30 MTHFS CEMIP DCBLD1 PPIC VANGL2 TRIM69 CTSD TMEM106C GOLM2 SELP CSTPP1 NEO1 B9D1 MYEF2 KDM4C NME5 FEZ1 MYG1 BAMBI CIB1 ENOSF1 DPH5 CD320 SPON1 AKR1B1 WBP1L HINT2 SUPT4H1 KLHL13 TMEM35B BRINP1 NDUFAF8 HLA-DPB1 OTC COL1A1 RMDN2 CPXM2 CLIP4 UPP2 AFAP1L2 RABGGTB OLA1 ANK3 PSTPIP2 SMTNL2 TNFSF10 RHOU IL7 TSTD1 NAPRT EVL COQ9 VPS41 SRPX PRKAA2 VAT1L TMEM160 EMILIN1 ANTKMT STAT5A REEP1 AIG1 BCKDHB HMGA2 GSTA4 CR1L FBLN7 DCXR RXYLT1 FGFR2 SPAG16 GPHN WNT2 FOXP2 CD82 BICC1 SORCS1 CFI MOB3B MRPL21 LRP11 CHCHD10 RASSF5 PPP2R5B LRBA CHCHD5 SMIM10 IGFL2 ZHX2 FHIT APBA2 ABHD14A EMID1 CERS4 SEMA3D POSTN IER3 DLGAP1 ALDH1A3 LGALS3BP ZC4H2 B3GALT1 ABCC1 TRAPPC9 NAXE ROBO1 UNC5C LPIN2 ADAMTSL2 BMERB1 TSPAN7 NIPSNAP1 IRF6 SURF1 DOK4 ABCB8 SESN3 FUCA1 ADSL CDKN1A TTC9 ZDHHC24 MMP2 TMT1A SP110 DZIP1 ARMC9 PLIN2 IDH3G CD47 B4GAT1 SEMA4D SIRAL2 FGGY GALNT13 HLA-F SFXN4 MFAP4 PLD1 MACROD2 SELL THYN1 CLMP JAK3 CSRNP3 GGT7 TRPS1 DPM2 FKBP11 SPEF2 PDCD4 PLAAT3 CNPY2 BEX2 OTUD3 FGF2 CLDN10 WIPI1 SBNO2 IMPDH2 RAB38 STRA6 DNAJC6 ERLEC1 F12 PDE3A DKK3 GLRX RPAIN LRRC23 RALGAPA2 KCNH7 CPT2 TMEM108 TMEM44 RAB11FIP1 SLC44A2 ATF7IP2 DGKA GAL PRMT8 PDZRN3 CBR4 IFI27L2 NEGR1 PLXNA4 FST USP13 HEY2 MFGE8 MRPS6 SLC25A27 CEMIP2 CHLSN SUMF2 CLN5 RHOD CARMIL1 METTL23 IGFBP5 CELF4 PHLDB3 LYPD6 MIMS2 ANKRD44 PRKCB POLB SYNDIG1 BMP6 DSEL LAYN SELENOM ALDH18A1 TMEM161A CENPP CERCAM PCNX2 CADPS2 KREMEN1 PXMP2 TOM1 HAND2 PIGK PALS2 TET1 AKAP19 BIK GFUS RNASET2 SYNGR1 SYT9 DNAH14 H1-2 KHDRBS2 PLBD1 SDCCAG8 PRRT4 STARD10 TXNRD3 COL23A1 PPP1R9A NXPE3 DENND4A AQP10 MRC2 WBP1 PEPD ACOT11 EVC2 CEP15 VAMP8 ATP9A CRACR2A NTRK2 PIGH METAP1D REM1 GAB1 MVP SLC7A2 GALM PDE7A WNT9B LRRC75A BCL2L11 TENM2 SRSF5 SGMS1 SLC41A3 MATN3 NMRK1 BTG2 RPL22L1 PHYHIPL C19orf12 MYZAP GRAMD1A SLC4A7 RNF150 PDGFD KLRD1 ICE2 SMIM19 PELI2 SLC8A1 ATP8A2 UNC5D TMEM141 NET1 MTRFR RPS6KA5 DPF3 GNS ARMCX2 SMPD1 TIPARP GSTM3 GDE1 USE1 NAP1L3 S100A4 CCDC122 SIL1 NOL3 RAD50 TMCO4 EIF1AY LRPAP1 LYAR GDPD1 SIDT2 SLC7A7 ADIRF SSPN HSPB8 NFATC1 SCD EDNRB GOLM1 CTSK FRY PMP22 EPB41 FUCA2 UBE2E3 EPB41L4B USP11 PI16 CHKA COPZ2 MAP3K5 ANPEP WDR19 PAK3 CDK5 ZNRF3 FAM117A TSPAN8 DACH2 TRABD2B DPCD PPP1R3C SOCS3 PCBD1 XKR6 CCDC141 PTGES NRG3 ATAD1 GATA5 SPR ANTXR1 ATG16L1 CLDN11 H2AC25 RIOK3 PLAAT4 SHF CYP2U1 STK16 RAB3C GRIP2 MEGF9 GALT DDAH1 ZNF593 EIF4E3 ST3GAL6 AKR1C2 ZSWIM5 TTLL7 SHISA4 SP6 PTHLH SLC39A11 HK2 MYO5A TBC1D4 DDR2 OLFML2A BMP4 MIPOL1 CHST11 LPCAT3 SORD PDGFA ACTN1 ACOT2 ARG2 NRCAM SNF8 TRAF7 TOM1L2 CDO1 LYSMD2 C1QTNF6 BAG3 DENND1A MRPL23 ADAMTS17 SALL4 TMEM208 ACAA2 ITGB4 ITGA9 ZDHHC4 RALGPS2 COL4A5 PRKCA GALNT10 ANGPTL2 ZC3H12B YIPF2 NT5E TRMT11 ADK NMB DAP SLX4IP MRPL12 WASHC3 ATG2A PPFIA2 GSTO1 DAPK1 GABARAPL1 LRATD2 SOX6 CLU C1RL CERS6 CTSC SSX2IP IFT122 COLEC12 RAP1GAP2 HAPLN1 MTCL1 KLHL3 RPS6KA6 SIGMAR1 SERPINB9 FHOD3 ADI1 DDX24 PDGFRA RCN2 SFXN3 CPT1A ABTB2 WWC1 OAF GNA14 ALDH6A1 THSD4 TMEM158 TIMMDC1 MTMR11 TRIM8 CFAP68 EDEM2 CHSY1 LETMD1 TCTN1 TPBG PBXIP1 MSRB2 NMI RAB43 EBPL F5 BMPER KIZ GCNT1 AK1 TMEM45A GTF2IRD2 FGF14 NCKAP5 ADAMTS3 IDH1 JPT1 NRK RAB3IL1 SMIM7 BASP1 KIF26B LY96 PARD3 CCDC3 CREG1 SOD2 TSN MFAP2 TEX264 CHPF PPARA THBS4 PSAT1 GCOM1 BGN LGR5 OXCT1 POLE4 CD14 LGR4 NDST3 CEP126 GNG12 THBD CCDC69 CCDC71L ABHD4 AKR1A1 JUNB NME7 SEMA3A BSDC1 KIAA0825 CLNS1A SCN1B ZNF708 P3H2 FSTL4 ZDHHC15 TAF12 SLC26A7 MAP3K3 FOXC2 SDK1 LAMC3 RAB11FIP5 CTSL PCMTD2 ZNF780B ADGRB3 MICAL2 C1QTNF1 DOCK5 PTGS2 RAB31 CRABP2 RPAP2 CHID1 DLG2 EMILIN2 FAM110D CLEC11A LRP4 SLC6A4 CCDC80 NSUN6 C5AR2 ATIC OBSL1 SERGEF CDH11 INSIG2 BPNT2 COX20 RAMP1 DERA PPP2R3A PKHD1L1 ZNF577 TBC1D30 ALDH2 COL14A1 OSTM1 ATP10D ERGIC2 H1-4

Column: biolopen-15-062493-TableS6.xlsx-VENE-Unnamed_0
Genes (325): ECRG4 ARHGEF26 IL3RA LRRC4B PRKAG2 SLC2A3 C11orf96 DST PGF EMP1 DPYSL3 TGFBI KLHL5 KIT MYL7 MAP3K1 NRP2 KLF13 QRFPR USP31 KIAA1217 ITGA6 NRP1 PTCHD4 RCSD1 HDAC9 TMEM255B PLA2G4C ACSS1 PLEKHA1 RCAN3 LYN MAPRE2 SMTN FILIP1 SULT1C4 STOX2 STC2 NID2 PIEZO2 COTL1 MYO6 AMOTL2 DOK6 SINHCAF NAV1 DOCK4 CCDC85A IL32 ABCC4 ZNF704 CHSY3 A2M APLN GNG2 SPRY4 DYNLT5 RGS6 MTMR10 CACNA1C DCLK2 RASSF2 COLGALT1 SQLE DTNA FRMD6 LOXL2 BCL2L1 NOX4 DUSP8 IGFBP5 CDS2 SH2D3C SOX7 CNKSR3 CD44 RGCC PROM1 CX3CL1 CCND1 EXOC3L1 ARHGEF15 UACA DEGS1 TIPE1 DYRK3 ZBTB18 COL15A1 ADGRL4 ARHGEF28 CDC42EP4 ADGRL3 SCRN1 PRRG3 COL12A1 FABP5 ABLIM3 GYPC NETO2 LIMD1 SEMA6B PIK3R6 FGD4 TCIM CRMP1 CLEC1A SEPTIN10 DPP4 COBLL1 GMFG SCHIP1 SPAAR ADARB1 PITPNM2 CTNNBIP1 TNNT3 MT2A ENAH CLIC5 KLHL24 BZW2 DIPK2B INMT SAMD11 WARS1 KDR NT5C3A FRMD4A FAM53B SOCS2 CHST15 CLEC2B CETP FMNL2 SEC14L1 C1orf54 RBP1 CD109 APOD BID STX3 ZFHX3 DPYSL2 PMAIP1 OIT3 VWA1 RBP7 HOMER3 ZNF436 MXRA5 BOK SNTB1 TBCD RALA KDM7A GNAI1 LAYN BCL2 NOTCH4 IGF2 CBLB RALGPS2 IGFBP3 CSRP2 TMEM204 GPR137C DACH1 RNF152 TBXA2R CDK6 TSHZ2 OGFRL1 TM4SF18 NEURL1B DGKH DOC2B IGFBP7 MTMR12 GRB10 PDE2A NR5A2 RIN3 PCDH1 ADGRL2 QPCT FABP4 SNAI2 ITM2A CA8 CLVS1 PDLIM2 DAPK3 ERF ZNF281 PLCB1 ETS2 C2CD4B CYRIA C1QTNF9 TUBB3 ISLR FAM43A WT1 ADGRG1 CDC42EP1 TCF15 ARHGEF3 LHX6 KLF6 ARHGAP18 APLNR OSBPL1A EBF3 SLC27A4 PCDH12 BAZ1A SOX11 ANO2 MEOX1 XKR4 SAMD4A TSPAN13 FLT4 RGS20 SPOCK2 LRRC8C RFLNB PDGFB CRACDL PCSK6 KLHL6 KANK3 PPM1F CLCN5 ZNF366 SELENOP LPAR6 SMAD1 RNF144A PHLDB2 CD36 AKAP12 PHLPP1 PHACTR1 SLC44A1 LURAP1L IGF2R MADCAM1 CA2 NMT2 ALPK3 LMO2 SLC9C1 TRAK1 TNS3 HIC1 ITPKB APOLD1 MGLL SYT1 CD300LG ISM1 SHISA6 LXN LZTS2 CDH13 SLC66A2 CACHD1 TSNAX SMCO4 DYRK2 NIN TMEM233 NES ROBO4 MCF2L ST8SIA4 KITLG RASAL2 MEOX2 ADAMTSL3 FILIP1L KIF17 GJC1 TIMP3 C8orf58 EFNB1 MTSS1 NRN1 SORBS1 CRHBP MYO1B TNXB SGK1 SAV1 PCDH17 ZFP36L2 RANBP17 MAGI1 ARHGAP6 VWF DOCK7 DENND2B GMFB RND3 LPL WFS1 FAM167B CNRIP1 B3GNT5 PRTG ELAPOR2 CA4 VAV3 SEMA6C HECW2 LGALS3 ITGA1 GIMAP6 JUP DAB2 CARHSP1 TBX3 EGLN1 HLX
